Paper: PMC12311863
Gene lists read by software from the paper's tables and supplementary files (Rummagene). Names were converted to human gene symbols, whatever the organism studied; row order is not kept.

Column: ao5c03953_si_001.pdf-29-C2
Genes (5): C2 C5 C3 C12orf57 C9

Column: ao5c03953_si_001.pdf-29-C1
Genes (6): C7 C12orf57 C3 C6 C4A SUPT20H

Column: ao5c03953_si_001.pdf-29-C9
Genes (5): C4A SUPT20H C7 C5 C6

Column: ao5c03953_si_001.pdf-30-Unnamed_0
Genes (7): C6 C12orf57 C9 C5 C7 C4A SUPT20H
